Paper: PMC3058253
Gene lists read by software from the paper's tables and supplementary files (Rummagene). Names were converted to human gene symbols, whatever the organism studied; row order is not kept.

Column: v1.xml-Table_2-Genetic_Locus
Genes (5): NOS1, ARG2, NOS2, NOS3, ARG1
